Gene lists read by software from the paper's tables and supplementary files (Rummagene). Names were converted to human gene symbols, whatever the organism studied; row order is not kept.

Genes (21): CD27, CD3D, VSIG4, FCGR1A, NRP1, SLC1A5, CD74, THBD, MS4A4A, HLA-DPB1, HLA-DRA, ITGAM, CCR7, ITGAX, MRC1, IRF5, MANEA, HLA-DQB1, CXCR2, IL6R, HLA-DPA1
Column: fgene-15-1466617.nxml-TABLE_1-Immune_cell_types

Paper: PMC11496095
